Gene lists read by software from the paper's tables and supplementary files (Rummagene). Names were converted to human gene symbols, whatever the organism studied; row order is not kept.

Genes (2243): A2M, AAAS, AAMP, AARS1, AARSD1, ABAT, ABCD1, ABCD3, ABCE1, ABCF1, ABCF2, ABHD11, ABHD14B, ABI1, ACAA1, ACAA2, ACACA, ACAP2, ACAT1, ACBD3, ACIN1, ACLY, ACO2, ACOT1, ACOT8, ACOX1, ACOX3, ACP1, ACTB, ACTG2, ACTN1, ACTN4, ACTR1B, ACTR2, ACTR3, ADAR, ADIRF, ADNP, ADRM1, ADSL, ADSS2, AFDN, AFG2B, AGO2, AGR2, AHCTF1, AHCY, AHCYL1, AHNAK, AHSA1, AIFM1, AIMP1, AIMP2, AIP, AJUBA, AK2, AKAP17A, AKAP8, AKAP8L, AKAP9, AKR1A1, AKT1, ALB, ALDH16A1, ALDH18A1, ALDH3A2, ALDH6A1, ALDH7A1, ALDOA, ALDOC, ALYREF, ANAPC5, ANAPC7, ANK3, ANKHD1, ANKLE1, ANKRD17, ANLN, ANP32A, ANP32E, ANXA11, ANXA2, ANXA4, ANXA5, ANXA6, ANXA7, ANXA9, AP1B1, AP1G1, AP1M1, AP1M2, AP1S1, AP2A1, AP2B1, AP2M1, AP2S1, AP3B1, AP3D1, AP4M1, APEH, APEX1, API5, APIP, APOBEC3B, APOD, APOE, APRT, ARCN1, ARF3, ARF4, ARF5, ARFGAP1, ARFGAP2, ARFGAP3, ARG1, ARGLU1, ARHGAP21, ARHGAP8, ARHGDIA, ARHGEF1, ARHGEF2, ARID1A, ARID2, ARIH1, ARIH2, ARL1, ARL3, ARL6IP4, ARMC6, ARPC1A, ARPC1B, ARPC2, ARPC4, ARPC5, ASH2L, ASNS, ASPSCR1, ASS1, ATAD2, ATF7, ATG16L1, ATG3, ATG9A, ATIC, ATP1A1, ATP2A2, ATP2B1, ATP2C1, ATP5F1A, ATP5F1B, ATP5F1C, ATP5IF1, ATP6V0A1, ATP6V1B2, ATP6V1C1, ATP6V1E1, ATR, ATXN10, ATXN2, ATXN2L, ATXN3, AUP1, AZGP1, BABAM2, BAG2, BAG3, BAG6, BAIAP2, BAIAP3, BANF1, BAZ1A, BAZ1B, BAZ2A, BCAP31, BCAS2, BCLAF1, BHMT, BIRC2, BLM, BLVRA, BLVRB, BMI1, BOLA2, BPNT1, BPTF, BRAT1, BRD2, BRD3, BRD4, BRIX1, BRPF1, BRWD1, BTAF1, BTF3, BUB3, BUD31, BZW1, BZW2, C11orf98, C19orf33, C19orf47, C19orf53, C1QC, C1R, C1orf35, C3, C3orf38, C4A, C8orf33, C9orf78, CACYBP, CAD, CALHM5, CALML5, CALR, CALU, CAND1, CANT1, CANX, CAP1, CAP2, CAPN1, CAPN7, CAPRIN1, CAPZA1, CAPZB, CARM1, CARS1, CASK, CASP14, CASZ1, CAT, CBFB, CBLL1, CBR1, CBX1, CBX3, CBX4, CBX5, CBX8, CC2D1A, CCAR1, CCAR2, CCDC12, CCDC124, CCDC171, CCDC18, CCDC47, CCDC6, CCDC86, CCK, CCNK, CCNT1, CCT2, CCT3, CCT4, CCT5, CCT6A, CCT7, CCT8, CD2BP2, CD99, CDC27, CDC37, CDC42, CDC42BPB, CDC5L, CDC73, CDH1, CDK1, CDK11A, CDK2, CDK5RAP3, CDV3, CELF1, CENPB, CENPC, CENPE, CENPF, CENPI, CENPO, CENPQ, CEP104, CEP152, CEP250, CEP290, CERS2, CETN2, CFAP52, CFDP1, CFL1, CGN, CHAMP1, CHCHD3, CHD4, CHD6, CHD8, CHEK1, CHEK2, CHERP, CHGA, CHMP1A, CHMP1B, CHMP2A, CHMP2B, CHMP4B, CHMP5, CHORDC1, CHRM5, CHTOP, CIAO1, CIAO2A, CIB1, CIT, CIZ1, CKAP4, CKAP5, CKMT1A, CKS1B, CLCF1, CLEC4G, CLHC1, CLIC1, CLIC3, CLINT1, CLPX, CLTA, CLTB, CLTC, CLUH, CMAS, CMBL, CMPK1, CMPK2, CMTR1, CNDP2, CNN2, CNN3, CNOT1, CNOT12, CNOT3, CNOT7, CNOT9, CNP, COG1, COG2, COG3, COG4, COG5, COG6, COG7, COG8, COIL, COMT, COPA, COPB1, COPB2, COPE, COPG1, COPG2, COPS2, COPS4, COPZ1, CORO1B, CORO1C, COX4I1, COX6C, COXFA4, CPNE1, CPNE3, CPSF1, CPSF2, CPSF4, CPSF6, CPSF7, CPT1A, CRABP2, CRACR2B, CRADD, CREB1, CREBBP, CRIP1, CRIP2, CRKL, CRNKL1, CROCC, CROT, CS, CSDE1, CSE1L, CSK, CSNK1A1, CSNK2A1, CSRP1, CSTF1, CSTF2, CSTF3, CT45A6, CTBP1, CTBP2, CTCF, CTDSPL2, CTNNA1, CTNNB1, CTNND1, CTR9, CTSD, CTTN, CUL1, CUL2, CUL4B, CUX1, CWC15, CWF19L1, CWF19L2, CYFIP1, DAAM2, DAD1, DARS1, DAZAP1, DBN1, DBNL, DBR1, DBX2, DCAF7, DCAF8, DCAKD, DCD, DCP1A, DCP1B, DCP2, DCTN1, DCTN2, DCTPP1, DDAH2, DDB1, DDB2, DDHD1, DDI2, DDOST, DDR1, DDRGK1, DDX1, DDX17, DDX18, DDX19B, DDX20, DDX21, DDX23, DDX24, DDX27, DDX39A, DDX39B, DDX3X, DDX41, DDX42, DDX46, DDX5, DDX50, DDX59, DDX6, DECR2, DEK, DENR, DFFA, DHCR7, DHRS4, DHX15, DHX16, DHX29, DHX30, DHX36, DHX37, DHX38, DHX9, DIAPH1, DIDO1, DIS3, DKC1, DLAT, DLD, DLG1, DLG5, DLST, DNAAF5, DNAH1, DNAH9, DNAJA1, DNAJA2, DNAJB1, DNAJB11, DNAJB6, DNAJC2, DNAJC7, DNAJC8, DNAJC9, DNM2, DNMT1, DNPEP, DNTTIP1, DPF2, DPYSL2, DR1, DRG1, DSCC1, DSG1, DSG2, DSP, DSTN, DTYMK, DUSP12, DUSP3, DUT, DYNC1H1, DYNC1I2, DYNC1LI1, DYNC1LI2, DYNC2H1, DYNLL1, DYNLL2, DYNLRB1, DZIP3, EAPP, EBAG9, ECH1, ECI2, ECPAS, ECT2, EDC3, EDC4, EDF1, EEA1, EEF1A1, EEF1A2, EEF1B2, EEF1D, EEF1G, EEF2, EEFSEC, EFHD1, EFL1, EFTUD2, EHD1, EHHADH, EHMT1, EHMT2, EIF1, EIF1AX, EIF2A, EIF2AK2, EIF2B1, EIF2B2, EIF2B4, EIF2S1, EIF2S2, EIF2S3, EIF3A, EIF3B, EIF3CL, EIF3D, EIF3E, EIF3F, EIF3G, EIF3H, EIF3I, EIF3J, EIF3K, EIF3L, EIF3M, EIF4A1, EIF4A2, EIF4A3, EIF4B, EIF4E, EIF4ENIF1, EIF4G1, EIF4G2, EIF4H, EIF5, EIF5A, EIF5B, EIF6, ELAVL1, ELOB, ELP1, EMC1, EMC7, EMC8, EMD, EMSY, ENAH, ENGASE, ENO1, EPCAM, EPHX2, EPM2AIP1, EPN2, EPPK1, EPRS1, EPS15L1, EPS8, EPS8L1, EPS8L2, ERCC6, ERH, ERLIN2, ESD, ESRP1, ESRP2, ESYT1, ESYT2, ETF1, ETFA, ETFB, EVI5, EVPL, EWSR1, EXOC8, EXOSC10, EXOSC2, EXOSC3, EXOSC4, EXOSC5, EXOSC6, EXOSC8, EXOSC9, EZR, FAF2, FAM120A, FAM120B, FAM120C, FAM50A, FARSA, FARSB, FASN, FAU, FBL, FBP1, FBXL18, FEM1A, FEN1, FH, FIP1L1, FKBP15, FKBP3, FKBP4, FKBP5, FLII, FLNA, FLNB, FLOT1, FLOT2, FLYWCH2, FMR1, FOXP4, FRA10AC1, FSBP, FUBP1, FUBP3, FUS, FUT8, FXR1, FYTTD1, G3BP1, G3BP2, G6PD, GADD45GIP1, GAK, GALK1, GALK2, GALNT3, GANAB, GAPDH, GARRE1, GART, GATA3, GATAD1, GATAD2A, GATAD2B, GBE1, GCC1, GCN1, GDI2, GEMIN2, GEMIN4, GEMIN5, GEMIN6, GEMIN8, GET3, GFM1, GFPT1, GGA2, GIGYF2, GIPC1, GIT2, GLRX3, GLYR1, GMDS, GMEB1, GMEB2, GMFB, GMPS, GNAI2, GNAI3, GNAS, GNB4, GNL1, GNPNAT1, GOLGA1, GOLGA2, GOLGA3, GOLGA4, GOLGA5, GOLGB1, GOPC, GORASP2, GOSR2, GPD1L, GPD2, GPI, GPKOW, GPS1, GRB2, GREB1, GRHL1, GRHL2, GRIPAP1, GRPEL1, GRWD1, GSE1, GSK3B, GSN, GSPT1, GSTK1, GSTM3, GTF2B, GTF2F1, GTF2F2, GTF2H4, GTF2I, GTF3C1, GTF3C2, GTF3C3, GTF3C4, GTPBP4, GYS1, H1-0, H1-10, H1-2, H1-3, H1-4, H1-5, H2AC20, H2AC25, H2AX, H2AZ2, H2BC12, H2BC26, H3-3A, H3C1, H4C1, HACL1, HADHA, HADHB, HARS1, HAT1, HAX1, HBA1, HBS1L, HCFC1, HDAC1, HDAC2, HDAC3, HDGF, HDGFL2, HDGFL3, HDLBP, HERC1, HEXIM1, HGH1, HGS, HIC2, HID1, HINT1, HINT2, HIP1, HK1, HLTF, HMBS, HMG20B, HMGA1, HMGB1, HMGB2, HMGB3, HMGCL, HMGN1, HMGN2, HNRNPA0, HNRNPA1, HNRNPA2B1, HNRNPA3, HNRNPAB, HNRNPC, HNRNPD, HNRNPDL, HNRNPF, HNRNPH1, HNRNPH2, HNRNPH3, HNRNPK, HNRNPL, HNRNPLL, HNRNPM, HNRNPR, HNRNPU, HNRNPUL1, HNRNPUL2, HOOK2, HOXC10, HP1BP3, HRG, HSD17B10, HSD17B4, HSDL2, HSP90AA1, HSP90AB1, HSP90B1, HSPA1B, HSPA4, HSPA4L, HSPA5, HSPA8, HSPA9, HSPB1, HSPB8, HSPBP1, HSPD1, HSPE1, HSPH1, HTATSF1, HUWE1, HYOU1, IARS1, IDH2, IDH3A, IFIT1, IFIT5, IGF2R, IGLL5, IK, ILF2, ILF3, ILKAP, ILRUN, IMMT, IMPDH2, INF2, ING4, INPPL1, INTS1, INTS13, INTS3, INTS7, IPO4, IPO5, IPO7, IQGAP1, IRAK2, IRF2BP1, IRF2BP2, IRF2BPL, IRX5, ISG15, ISOC1, ISY1, ITIH3, ITPK1, ITPR2, ITPR3, ITPRID2, IVD, IVNS1ABP, IWS1, JMJD1C, JUP, KARS1, KAT7, KCTD18, KDM1A, KDM2A, KDM3B, KDM4B, KDM5A, KDM5B, KDM5C, KDM6A, KHDRBS1, KHSRP, KIAA0753, KIAA1143, KIAA1217, KIAA1671, KIAA2013, KIF11, KIF15, KIF20B, KIF21B, KIF22, KIF23, KIF2B, KIF4B, KIF5B, KIFC1, KIFC3, KLC1, KMT2A, KMT5B, KPNA1, KPNA2, KPNA4, KPNA6, KPNB1, KRAS, KRT1, KRT10, KRT13, KRT14, KRT15, KRT16, KRT17, KRT18, KRT19, KRT2, KRT5, KRT6A, KRT6B, KRT7, KRT72, KRT77, KRT78, KRT8, KRT80, KRT81, KRT82, KRT9, KTN1, LAD1, LAMA2, LAMB1, LAMTOR1, LANCL1, LARP1, LARP4, LARP4B, LARP7, LARS1, LASP1, LCOR, LDHA, LEMD2, LEMD3, LENG8, LGALS1, LGALS3, LIG3, LIMA1, LIMS1, LLGL2, LMAN1, LMAN2, LMCD1, LMNA, LMNB1, LMNB2, LMOD1, LONP2, LPP, LRBA, LRPPRC, LRRC47, LRRC59, LRRFIP1, LRSAM1, LSG1, LSM12, LSM14A, LSM14B, LSM2, LSM7, LTA4H, LUC7L, LUC7L2, LUC7L3, LYPLA2, LYPLAL1, LYZ, MACROH2A1, MACROH2A2, MAD1L1, MAGED2, MAGOH, MAP3K5, MAP4, MAP7, MAPK14, MAPKAPK2, MAPRE1, MAPT, MARK1, MASP1, MAT2A, MAT2B, MATR3, MBD2, MBD3, MBD4, MBNL1, MCCC2, MCM2, MCM3, MCM4, MCM5, MCM6, MCM7, MCMBP, MCOLN2, MCRS1, MCTS1, MCU, MDC1, MDH1, MDH2, MDN1, MEAF6, MED12, MED16, MEPCE, METAP1, METTL13, METTL3, METTL9, MEX3C, MFAP1, MFAP3, MGA, MGAT1, MIA3, MIDEAS, MIF, MKI67, MLEC, MLF2, MLH1, MLPH, MMS19, MOB1B, MOB4, MOCS3, MOGS, MORC2, MORC3, MORF4L1, MOV10, MPG, MPHOSPH6, MPRIP, MRE11, MRGBP, MRGPRX1, MRPL12, MRPL15, MRPL37, MRPL39, MRPL4, MRPL50, MRPL53, MRPS16, MRPS17, MRPS18B, MRPS22, MRPS23, MRPS24, MRPS28, MRTFB, MRTO4, MSH2, MSH3, MSH6, MSI2, MSL1, MT-CO2, MTA2, MTA3, MTDH, MTHFD1, MTHFD1L, MTMR11, MTPN, MTREX, MTRR, MUC6, MVK, MYBPC2, MYD88, MYEF2, MYG1, MYH10, MYH14, MYH16, MYH8, MYH9, MYL12B, MYL6, MYLK3, MYO18A, MYO1B, MYO1C, MYO5C, MYO6, MYOF, NAA11, NAA15, NAA50, NAB2, NACA, NACA2, NACC1, NAMPT, NANS, NAP1L1, NAP1L4, NAPA, NAPG, NARS1, NASP, NAT10, NBN, NCBP1, NCBP2, NCBP3, NCOA5, NCOR1, NCOR2, NDE1, NDUFAB1, NDUFS3, NEBL, NEDD8, NEK7, NELFA, NELFB, NELFE, NFAT5, NFATC2IP, NFIA, NHERF1, NHERF2, NIBAN2, NIPBL, NKAP, NLE1, NLRP14, NMD3, NME2, NMT1, NOL11, NOL3, NOL4, NOLC1, NONO, NOP2, NOP56, NOP58, NOS1AP, NOSIP, NPEPL1, NPEPPS, NPM1, NQO1, NR2C2, NR2F2, NR2F6, NSD1, NSD3, NSF, NSFL1C, NSL1, NSUN2, NT5C2, NT5DC2, NTPCR, NUBPL, NUCB1, NUCB2, NUCKS1, NUCLEOLIN, NUDC, NUDCD1, NUDCD2, NUDT12, NUDT21, NUDT4, NUDT5, NUFIP2, NUMA1, NUP107, NUP133, NUP153, NUP155, NUP160, NUP205, NUP210, NUP214, NUP37, NUP43, NUP50, NUP54, NUP58, NUP85, NUP93, NUP98, NUTF2, NXF1, OAS2, OAS3, OCLN, OCRL, OGT, OLA1, OPA1, ORC2, ORC3, OSBP, OSTF1, OTUB1, OTUD6B, OVCA2, OXSR1, P4HB, PA2G4, PABPC1, PABPC4, PABPC4L, PABPN1, PACSIN2, PACSIN3, PAF1, PAFAH1B3, PAICS, PAIP2, PAK1IP1, PAK2, PAK4, PALLD, PAPSS1, PARD6B, PARK7, PARP1, PARP10, PARP2, PARP9, PATJ, PATL1, PAWR, PAXIP1, PAXX, PBK, PBRM1, PC, PCBP1, PCBP2, PCK2, PCMT1, PCNA, PCNP, PCNT, PCYT1A, PDAP1, PDCD2, PDCD4, PDCD5, PDCD6, PDCD6IP, PDCL3, PDE4DIP, PDHB, PDHX, PDIA3, PDIA4, PDIA6, PDLIM1, PDLIM5, PDLIM7, PDPK1, PDS5A, PDS5B, PDXDC1, PEBP1, PECR, PFDN1, PFDN2, PFDN4, PFDN5, PFDN6, PFKL, PFKM, PFKP, PFN1, PFN2, PGAM1, PGAM5, PGD, PGK1, PGR, PHAX, PHB1, PHB2, PHC2, PHC3, PHF2, PHF21A, PHF23, PHF5A, PHF6, PHGDH, PHIP, PHLDB1, PHPT1, PIAS1, PIAS3, PIAS4, PICALM, PIN1, PIP4K2C, PKM, PKP1, PKP3, PKP4, PLAA, PLEC, PLEKHA5, PLEKHA6, PLEKHF1, PLEKHF2, PLIN3, PLRG1, PLXNA2, PMF1, PML, PMM2, PMPCB, PMVK, PNCK, PNKP, PNN, PNO1, POGZ, POLD1, POLD2, POLD3, POLDIP2, POLDIP3, POLE3, POLR1E, POLR2A, POLR2B, POLR2E, POLR2F, POLR3C, POM121C, POP1, POP7, POT1, PPA1, PPARD, PPFIA1, PPFIBP2, PPIA, PPIB, PPID, PPIG, PPIH, PPIL1, PPIL2, PPIL3, PPL, PPM1G, PPME1, PPP1CA, PPP1R12A, PPP1R12C, PPP1R13L, PPP1R2, PPP1R8, PPP1R9B, PPP2CB, PPP2R1A, PPP2R5D, PPP4C, PPP4R3A, PPWD1, PQBP1, PRCC, PRDM2, PRDX1, PRDX2, PRDX3, PRDX5, PRDX6, PRKAA1, PRKACG, PRKAR1A, PRKAR2A, PRKCD, PRKCI, PRKCSH, PRKDC, PRMT1, PRMT3, PRMT5, PRMT6, PRP4K, PRPF19, PRPF3, PRPF31, PRPF38A, PRPF38B, PRPF4, PRPF40A, PRPF6, PRPF8, PRPSAP1, PRRC1, PRRC2A, PRRC2C, PRSS1, PRSS3, PSAT1, PSIP1, PSMA1, PSMA2, PSMA3, PSMA4, PSMA5, PSMA6, PSMA7, PSMB1, PSMB2, PSMB3, PSMB4, PSMB5, PSMB7, PSMC1, PSMC2, PSMC3, PSMC4, PSMC5, PSMC6, PSMD1, PSMD10, PSMD11, PSMD13, PSMD14, PSMD2, PSMD3, PSMD4, PSMD5, PSMD6, PSMD7, PSMD8, PSMD9, PSME1, PSME2, PSME3IP1, PSPC1, PSTPIP2, PTBP1, PTBP2, PTBP3, PTGR2, PTK7, PTMA, PTMS, PTPA, PTPN1, PTPN11, PTPN12, PTPN2, PTPRF, PTRH2, PUF60, PUM1, PURA, PURB, PUS1, PUS7, PXN, PYCR1, PYCR3, PYGB, PYGL, PYM1, QKI, QRICH1, RAB10, RAB11A, RAB13, RAB14, RAB18, RAB1A, RAB1B, RAB21, RAB25, RAB2A, RAB3C, RAB3D, RAB5A, RAB5B, RAB5C, RAB6A, RAB7A, RAB8A, RAB8B, RABEP1, RABEPK, RABL3, RABL6, RAC1, RACGAP1, RACK1, RAD21, RAD23B, RAD50, RAE1, RAF1, RAI14, RALA, RALY, RAN, RANBP1, RANBP2, RANGAP1, RAP1B, RAP2A, RARS1, RAVER1, RBBP4, RBBP5, RBBP6, RBBP7, RBBP8, RBBP8NL, RBL2, RBM10, RBM12, RBM12B, RBM14, RBM15, RBM17, RBM22, RBM25, RBM26, RBM27, RBM28, RBM33, RBM39, RBM4, RBM45, RBM47, RBM8A, RBMS2, RBMX, RBMXL1, RCC1, RCC2, RCN1, RCOR1, RCOR3, RDH11, RDX, RECQL, REPIN1, RFC1, RFC2, RFC3, RFC4, RFC5, RFX1, RFX2, RFX3, RGS10, RHOC, RHOG, RIC8A, RIPK2, RMDN3, RNASEH2B, RNF2, RNF20, RNF213, RNF214, RNF40, RNGTT, RNH1, RNPEP, RNPS1, RO60, ROCK1, ROCK2, ROGDI, RPA1, RPA3, RPAP3, RPL10, RPL10A, RPL11, RPL12, RPL13, RPL13A, RPL14, RPL15, RPL17, RPL18, RPL18A, RPL19, RPL21, RPL22, RPL23, RPL23A, RPL24, RPL26, RPL27, RPL27A, RPL28, RPL29, RPL3, RPL30, RPL31, RPL32, RPL34, RPL35, RPL35A, RPL36, RPL36A, RPL36AL, RPL37, RPL37A, RPL38, RPL4, RPL5, RPL6, RPL7, RPL7A, RPL7L1, RPL8, RPL9, RPLP0, RPLP1, RPLP2, RPN1, RPN2, RPP25, RPRD1B, RPRD2, RPS10, RPS11, RPS12, RPS13, RPS14, RPS15, RPS15A, RPS16, RPS17, RPS18, RPS19, RPS2, RPS20, RPS21, RPS23, RPS24, RPS25, RPS26, RPS27L, RPS28, RPS3, RPS3A, RPS4X, RPS5, RPS6, RPS7, RPS8, RPS9, RPSA, RPUSD2, RRBP1, RREB1, RRP1, RRP12, RRP15, RSBN1L, RSL1D1, RSRC1, RSRC2, RTCB, RTF1, RTF2, RTKN, RTRAF, RUFY1, RUVBL1, RUVBL2, RXRA, RXRB, S100A10, S100A11, S100A14, S100A16, S100A6, S100A9, S100P, SACK1B, SACK1H, SAE1, SAFB, SAFB2, SAMHD1, SAP130, SAP18, SAP30BP, SAR1A, SARNP, SARS2, SART1, SART3, SATB1, SBDS, SBNO1, SCAF11, SCAF8, SCAMP3, SCFD1, SCML2, SCP2, SCRIB, SCRN1, SCYL1, SCYL2, SDE2, SEC16A, SEC22B, SEC23A, SEC23B, SEC24A, SEC24B, SEC24C, SEC24D, SEC31A, SELENOH, SELENOO, SEMA4C, SENP1, SEPHS1, SERBP1, SERF2, SERPINH1, SET, SETD3, SETX, SF1, SF3A1, SF3A2, SF3A3, SF3B1, SF3B2, SF3B3, SF3B4, SF3B6, SFN, SFPQ, SH3BP5L, SH3GL1, SH3GLB2, SHC1, SHMT2, SHROOM2, SHTN1, SIN3A, SIRT5, SKP1, SLC12A2, SLC1A5, SLC25A13, SLC25A5, SLC35B2, SLC35E1, SLC39A7, SLC3A2, SLC75A1, SLC7A5, SLIRP, SLTM, SLU7, SLX4IP, SMARCA1, SMARCA4, SMARCA5, SMARCAD1, SMARCAL1, SMARCC1, SMARCC2, SMARCD2, SMARCE1, SMC1A, SMC2, SMC3, SMC4, SMC5, SMC6, SMCHD1, SMN1, SMNDC1, SMR3B, SMTNL1, SMU1, SNAP23, SND1, SNRNP200, SNRNP70, SNRPA, SNRPA1, SNRPB, SNRPB2, SNRPC, SNRPD1, SNRPD2, SNRPD3, SNRPE, SNRPF, SNRPG, SNTB2, SNU13, SNW1, SNX1, SNX17, SNX18, SNX2, SNX27, SON, SORD, SP1, SP140L, SPAG9, SPDEF, SPECC1, SPECC1L, SPTAN1, SPTBN1, SPTBN2, SPTLC1, SQSTM1, SRCIN1, SREK1, SRI, SRM, SRP14, SRP54, SRP68, SRP72, SRPK1, SRPK2, SRPRA, SRPRB, SRRM1, SRRM2, SRRT, SRSF1, SRSF10, SRSF11, SRSF2, SRSF3, SRSF5, SRSF6, SRSF7, SRSF9, SSB, SSBP1, SSH2, SSH3, SSR1, SSR3, SSR4, SSRP1, SSU72, STAG1, STAG2, STAMBP, STARD10, STARD9, STAT1, STAT3, STAU1, STAU2, STEEP1, STIP1, STK26, STMN1, STMN2, STOM, STOML2, STRAP, STRBP, STRN, STT3A, STT3B, STUB1, STX5, STXBP2, SUB1, SUCLG1, SUGT1, SUMO1, SUMO2, SUMO3, SUMO4, SUN1, SUN2, SUPT16H, SUPT5H, SUPT6H, SWAP70, SYMPK, SYNCRIP, TAF15, TAGLN2, TAOK1, TARDBP, TARS1, TAX1BP1, TBC1D2, TBC1D23, TBC1D2B, TBCA, TBCB, TBCC, TBK1, TBL1X, TBL1XR1, TBL2, TBPL2, TCEA1, TCERG1, TCOF1, TCP1, TDG, TDRD3, TDRD6, TEAD1, TERF2IP, TFAM, TFAP2C, TFRC, THBS1, THOC1, THOC2, THOC3, THRAP3, THUMPD1, TIA1, TIAL1, TIPRL, TJAP1, TJP1, TJP2, TJP3, TKFC, TKT, TLE3, TLE5, TLK2, TLN1, TM9SF3, TMA16, TMA7, TMCO1, TMED10, TMED2, TMED4, TMEM115, TMEM209, TMF1, TMOD3, TMPO, TMT1A, TMX1, TNPO1, TNPO2, TNRC6B, TOLLIP, TOMM20, TOMM34, TONSL, TOP1, TOP2A, TOP2B, TOR1AIP1, TP53BP1, TP53I3, TPD52L1, TPI1, TPM1, TPM3, TPM4, TPR, TPT1, TPX2, TRA2A, TRA2B, TRADD, TRAF4, TRAP1, TRAPPC3, TRIM21, TRIM23, TRIM24, TRIM25, TRIM28, TRIM3, TRIM33, TRIOBP, TRIP11, TRIP12, TRIP6, TRIR, TRMT1, TRMT112, TRMT1L, TRPM7, TRPS1, TSEN34, TSLIG3B, TSN, TSPAN10, TSPYL1, TSPYL2, TSPYL5, TSR1, TST, TSTD1, TTLL12, TUBA1B, TUBB, TUBB2A, TUBB4B, TUBB6, TUFM, TWF1, TWF2, TXLNA, TXN, TXNDC17, TXNDC9, TXNL1, TXNL4A, TXNRD1, U2AF1, U2AF2, U2SURP, UACA, UBA1, UBA2, UBA52, UBA6, UBAC2, UBAP2L, UBE2C, UBE2D3, UBE2I, UBE2L6, UBE2M, UBE2N, UBE4A, UBFD1, UBN2, UBQLNL, UBR2, UBR5, UBR7, UBTF, UBXN1, UBXN4, UBXN7, UCHL5, UFC1, UFD1, UFL1, UGDH, UHRF1, UHRF2, UIMC1, UNC45A, UNC80, UPF1, UPF2, UQCRC2, USO1, USP10, USP13, USP14, USP15, USP39, USP48, USP5, USP7, USP9X, UTP3, UTRN, VAC14, VAPA, VAPB, VARS1, VASP, VAV2, VBP1, VCL, VCP, VCPIP1, VDAC1, VDAC2, VEZF1, VPS13D, VPS29, VPS33A, VPS35, VPS4A, VPS4B, VRK1, VTA1, VTI1B, WAPL, WARS1, WASF2, WASHC4, WASHC5, WBP11, WBP4, WDHD1, WDR1, WDR11, WDR18, WDR33, WDR37, WDR55, WDR77, WDR82, WIZ, WRNIP1, WTAP, XAB2, XPC, XPNPEP3, XPO1, XPO5, XPOT, XRCC1, XRCC4, XRCC5, XRCC6, XRN2, XTBD1, YBX1, YBX2, YES1, YJU2B, YKT6, YLPM1, YTHDC1, YTHDC2, YTHDF2, YTHDF3, YWHAB, YWHAE, YWHAG, YWHAH, YWHAQ, YWHAZ, YY1, ZBTB10, ZBTB17, ZBTB21, ZBTB33, ZBTB42, ZBTB7A, ZC3H11A, ZC3H13, ZC3H14, ZC3H18, ZC3H4, ZC3H7A, ZC3HAV1, ZDHHC13, ZFAND2B, ZFAND6, ZFC3H1, ZFHX3, ZFP91, ZFPL1, ZFR, ZFYVE19, ZGPAT, ZHX2, ZKSCAN1, ZMAT2, ZMYM3, ZMYND11, ZMYND8, ZNF148, ZNF217, ZNF24, ZNF280C, ZNF281, ZNF318, ZNF326, ZNF384, ZNF385A, ZNF446, ZNF462, ZNF512B, ZNF516, ZNF532, ZNF581, ZNF592, ZNF598, ZNF609, ZNF638, ZNF687, ZNF706, ZNF750, ZNF76, ZNF789, ZNF830, ZNRF3, ZPR1, ZYX
Column: NIHMS2044437-supplement-5.xlsx-T47DvsMCF7-GeneSymbol

Paper: PMC11694571 (part 2 of 2)
